Paper: PMC3976820
Source: Rummagene, which extracts columns of genes from supplementary tables. Genes are given as human symbols even where the study used another organism, and not in the table's order.

Column: MBI2014-630797.nxml--Name; MBI2014-630797.nxml--Gene
Caption: for peptides centred on the SHP2 binding site of gp130 around Y757 and Y759 (**Table 3**)  In vivo disorders resulting from SOCS proteins manipulationCISSOCS1SOCS2SOCS3SOCS4SOCS5SOCS6SOCS7
Genes (8): SOCS6, SOCS3, SOCS5, SOCS7, SOCS1, SOCS4, CISH, SOCS2
